Paper: PMC11903302
Source: Rummagene, which extracts columns of genes from supplementary tables. Genes are given as human symbols even where the study used another organism, and not in the table's order.

Column: 41586_2024_8516_MOESM4_ESM.xlsx-Overview-Sheet
Genes (6): CD82 CRYBG1 DENND2B MMP11 SDCBP ST7

Column: 41586_2024_8516_MOESM4_ESM.xlsx-ST1-name
Genes (11): ABO CETP CPT1A G6PC2 HK1 HNF1A LDLR PCSK9 TBC1D4 TCF7L2 TMC6

Column: 41586_2024_8516_MOESM4_ESM.xlsx-ST3-Variant
Genes (6): CPT1A HNF1A LDLR PCSK9 SI TBC1D4

Column: 41586_2024_8516_MOESM4_ESM.xlsx-ST5-protein
Genes (82): ACE2 ADA ADM AGRP AMBP ANGPT1 ARTN BOC CA5A CCL11 CCL17 CCL19 CCL20 CCL23 CCL25 CCL4 CD244 CD4 CD40 CD5 CD6 CD84 CD8A CDCP1 CEACAM8 CST5 CTRC CTSL CX3CL1 CXCL10 CXCL11 CXCL5 CXCL6 CXCL8 DCN DNER FABP2 GDNF GLO1 HAO1 HAVCR1 HGF IDUA IL10 IL16 IL33 IL36R LEP LPL LTA MARCO MERTK MMP12 MMP7 NPPB OSM PAPPA PGF PRELP PRSS27 PTX3 SERPINA12 SLAMF7 SORT1 SPON2 SULT1A1 TEK TF THBS2 THPO TNF TNFRSF10A TNFRSF11A TNFRSF11B TNFRSF13B TNFRSF9 TNFSF10 TNFSF11 TNFSF14 VEGFA VEGFD XCL1

Column: 41586_2024_8516_MOESM4_ESM.xlsx-ST6-protein
Genes (91): ACE2 ADA ADM AMBP ANGPT1 BOC CA5A CCL11 CCL17 CCL19 CCL23 CCL25 CCL28 CCL3 CCL4 CD244 CD4 CD40 CD5 CD6 CD84 CD8A CDCP1 CEACAM8 CST5 CTRC CTSL CX3CL1 CXCL1 CXCL11 CXCL5 CXCL6 CXCL8 CXCL9 DCN DNER FABP2 GDNF GLO1 HAVCR1 HGF IDUA IKBKG IL10 IL16 IL18 IL2 IL36R IL4 IL6 IL7 KITLG LEP LPL LTA MARCO MERTK MMP12 MMP7 NPPB OSM PAPPA PGF PRELP PRSS27 PTX3 SERPINA12 SLAMF1 SLAMF7 SOD2 SORT1 SPON2 TEK TF TGM2 THBS2 THPO TNF TNFRSF10A TNFRSF11A TNFRSF11B TNFRSF13B TNFRSF9 TNFSF10 TNFSF11 TNFSF12 TNFSF14 TSLP VEGFA VEGFD XCL1
